Paper: PMC9044693 (part 3 of 3)
Gene lists read by software from the paper's tables and supplementary files (Rummagene). Names were converted to human gene symbols, whatever the organism studied; row order is not kept.

Column: mmc2.xlsx-Table_S2E-Unnamed_1
Genes (2151): AAGAB, AANAT, AARSD1, AATF, ABCB11, ABCG4, ABHD12, ABHD13, ABHD2, ABHD5, ABL1, ABL2, ABRAXAS2, ACADL, ACBD6, ACIN1, ACOT7, ACOT8, ACOX2, ACP2, ACP4, ACSF3, ACSL1, ACSL5, ACSM5, ACSS1, ACSS2, ACTR5, ACTR8, ACVRL1, ADAM30, ADAMTS12, ADAMTS14, ADAMTS3, ADAMTS4, ADAMTS5, ADAMTSL4, ADAMTSL5, ADAR, ADCK5, ADCY3, ADGRD1, ADIPOR1, ADISSP, ADNP, ADNP2, ADRA2B, ADRM1, AEBP1, AFDN, AGAP3, AGFG1, AGK, AGPAT4, AGRN, AHCTF1, AHSG, AIMP2, AIP, AIRIM, AJUBA, AK3, AKAP13, AKIP1, AKIRIN1, AKR1C2, AKT1S1, ALAS1, ALDH8A1, ALG2, ALG3, ALKBH2, ALKBH8, ALOXE3, AMN1, AMPD1, ANAPC7, ANKAR, ANKRD13A, ANKRD13B, ANKRD13D, ANKRD17, ANKRD27, ANKRD29, ANKRD35, ANKRD44, ANKS6, ANLN, ANO8, ANP32B, ANXA3, AP5S1, APC2, APCDD1L, APCS, APEX2, APH1A, APOA2, APOH, APOL6, AQP4, ARFGAP1, ARG2, ARHGAP1, ARHGAP11A, ARHGAP11B, ARHGAP17, ARHGAP31, ARHGAP39, ARHGEF16, ARID1A, ARID1B, ARID3A, ARID4B, ARMC9, ARTN, ARV1, ASAP3, ASB10, ASB5, ASCC1, ASPM, ASPSCR1, ASXL1, ATAD5, ATF3, ATF7, ATG2A, ATG9A, ATOSB, ATP2B3, ATP5F1E, ATP5IF1, ATP5MF, ATP6AP1, ATXN2, ATXN2L, ATXN7L2, ATXN7L3, AUNIP, AUP1, AURKAIP1, AVEN, AVP, AXL, AZGP1, B3GALNT2, B3GAT3, B3GNT4, B3GNT5, B3GNT8, B4GALT3, BACE1, BACH1, BAK1, BAZ2B, BCAS1, BCL10, BCL2L12, BCL6, BCL7C, BCL9L, BCO2, BDKRB1, BEGAIN, BEND3, BEST2, BLM, BMPR1A, BMS1, BNIPL, BORCS5, BPHL, BRCA1, BRD4, BRI3BP, BRIP1, BRMS1, BRPF1, BSG, BTBD10, BTK, BUB1, BUB1B, BZW2, C10orf120, C11orf42, C14orf93, C15orf62, C17orf75, C17orf78, C1GALT1, C1QBP, C1QL1, C1QL4, C1orf35, C22orf23, C2CD2, C3orf70, C4BPB, C5orf34, C6, C7, C8orf76, C9, CABLES2, CABP5, CACNA1S, CACYBP, CAGE1, CALCB, CALCRL, CALD1, CAMK1D, CAMK2D, CAMKK1, CAPN7, CARD6, CASC3, CASP14, CASP2, CASP8AP2, CATSPER1, CAV2, CBL, CBLB, CBR1, CBX2, CBX3, CBX8, CCAR1, CCDC112, CCDC167, CCDC34, CCDC59, CCDC77, CCHCR1, CCL28, CCN5, CCNA2, CCND3, CCNE1, CCNF, CCNK, CCNL2, CCSAP, CD151, CD163L1, CD1C, CD200, CD248, CD274, CD36, CD55, CD72, CD81, CD93, CDAN1, CDC25A, CDC25B, CDC25C, CDC40, CDC42BPB, CDC45, CDC6, CDC7, CDCA3, CDCA4, CDCA5, CDCA7, CDCA8, CDH15, CDH24, CDH3, CDH6, CDIN1, CDK15, CDK2AP1, CDKN3, CDT1, CEBPB, CELF2, CELF3, CENPE, CENPH, CENPK, CENPL, CENPM, CENPO, CENPU, CENPW, CEP135, CEP152, CEP250, CEP295, CEP55, CEP57L1, CEP63, CEP76, CEP83, CEP95, CEPT1, CFAP119, CFAP144, CFAP45, CFAP90, CFD, CFHR1, CFHR4, CFL1, CFL2, CFTR, CGB1, CHAC1, CHAC2, CHAF1A, CHCHD1, CHCHD3, CHCHD5, CHCT1, CHD5, CHD8, CHDH, CHIA, CHKA, CHM, CHML, CHMP2B, CHODL, CHRM2, CHRM3, CHRNA1, CHRNA5, CHRNB4, CHRNG, CHTF18, CHTOP, CIDEA, CIP2A, CIT, CKAP2, CKAP2L, CLCN3, CLDN17, CLDN22, CLDN6, CLEC16A, CLNK, CLOCK, CLRN1, CLSPN, CLTA, CMA1, CMAS, CMSS1, CMTM3, CNN1, CNN3, CNNM4, CNST, COASY, COG8, COL10A1, COL14A1, COL1A2, COL20A1, COL4A1, COL5A2, COL5A3, COL6A3, COL7A1, COMMD4, COMMD5, COMMD7, COQ10B, CORO1B, CORO2B, COX7B2, CPA3, CPA4, CPB1, CPM, CPN2, CPNE1, CPSF6, CPSF7, CPT2, CPZ, CRCP, CREB1, CREB5, CRISP2, CRISP3, CRMP1, CRPPA, CRTC2, CRYBA2, CRYBG2, CRYZ, CS, CSNK1A1, CSPP1, CSRP3, CST11, CST3, CSTF2, CSTL1, CT45A3, CT45A5, CTTN, CTXN1, CUL3, CYB561, CYB5A, CYB5R3, CYP11B1, CYP1A1, CYP1A2, CYP20A1, CYP26B1, CYP27B1, CYP2C18, CYP2C19, CYP2C8, CYP2U1, CYP4A11, CYP4A22, CYP4F12, CYP4F22, CYP4V2, CYP4X1, CYTH1, CYTH4, CZIB, DACT1, DAGLB, DAP3, DBF4, DBF4B, DBNL, DBT, DBX1, DCAF17, DCAF4L2, DCAF8L1, DCLK1, DCLK2, DCLRE1B, DCST1, DCSTAMP, DCTN1, DCTN2, DCTPP1, DCUN1D3, DDIAS, DDIT4, DDRGK1, DDX24, DDX25, DEDD, DEFB123, DEK, DENND4B, DEPDC1, DEPDC1B, DEPP1, DFFA, DGKE, DGKQ, DHDDS, DHRS13, DHRS3, DHRS7C, DHRS9, DIABLO, DIAPH3, DIDO1, DIPK2B, DKK4, DLG5, DLGAP5, DLL3, DLX1, DLX2, DLX4, DMAC2, DMBX1, DMRT1, DMWD, DNAAF11, DNAJB11, DNAJB2, DNAJB4, DNAJC25, DNAJC27, DNAJC5G, DNASE1, DNMT1, DNMT3B, DNTTIP1, DOCK10, DOCK6, DONSON, DPF1, DPP10, DPP6, DPP8, DPPA5, DPY30, DPYSL2, DRC8, DRD3, DSCC1, DSG4, DSN1, DTL, DTX3L, DUSP18, DUSP22, DUSP26, DUSP29, DUSP3, DUSP9, DVL3, DYNC1LI2, E2F1, E2F2, E2F3, E2F7, E2F8, ECE2, EDEM1, EED, EEF1E1, EFHD1, EFNA1, EFNA2, EFNA3, EFNA4, EFR3A, EFR3B, EHBP1, EHD4, EI24, EIF1AD, EIF2AK1, EIF2AK2, EIF2B3, EIF3B, EIF4EBP1, EIF4G1, EIF4G2, EIF4H, EIPR1, ELAC2, ELF1, ELF5, ELK1, EMC1, EME1, EME2, ENGASE, ENPP6, ENTPD4, ENTR1, ENTREP3, EP400, EPB41L1, EPGN, EPHA10, EPHA2, EPHA5, EPHA7, EPHA8, EPHB2, EPS8L1, ERAL1, ERBB4, EREG, ERF, ERI1, ERN1, ERP44, ESF1, ESPL1, ETNPPL, ETV1, ETV5, EVI5, EVPL, EXO1, EXOC6B, EXOSC10, EXOSC5, EXT1, EYA3, F13A1, F13B, F2R, FADD, FAF1, FAM110A, FAM151B, FAM161A, FAM162A, FAM168B, FAM171A2, FAM222B, FAM234A, FAM241B, FAM25A, FAM53A, FANCA, FANCB, FANCC, FANCE, FANCG, FANCI, FASLG, FASTK, FBXL13, FBXL19, FBXO41, FBXO6, FBXO8, FCGR3A, FCRL1, FEM1B, FER1L6, FERD3L, FGD2, FGD4, FGF10, FGF21, FGF4, FGF8, FGFR1, FGFRL1, FGR, FHIP1A, FIGN, FIP1L1, FIRRM, FIZ1, FKBP7, FLAD1, FLNC, FNDC4, FOXH1, FOXJ2, FOXK1, FOXM1, FOXN4, FOXP2, FOXS1, FRMD8, FSHR, FSTL1, FTL, FUS, FXYD5, FYN, FZD1, FZD6, G3BP2, G6PC2, GABPB2, GABRA6, GABRR2, GADD45B, GAL3ST4, GALK1, GAP43, GATA2, GATA5, GATAD2A, GATC, GBX1, GBX2, GCC1, GCN1, GDF2, GET4, GFI1B, GFRA4, GGA3, GGCX, GGH, GHSR, GIT1, GJA10, GJB3, GJD2, GLE1, GLI1, GLI3, GLTP, GMEB1, GMEB2, GMFG, GMNN, GMPR, GNAL, GNG3, GNGT1, GNPAT, GOLGA6C, GOPC, GORASP2, GPATCH2, GPATCH3, GPATCH4, GPR137B, GPR141, GPR153, GPR156, GPR157, GPR161, GPR32, GPR37, GPR39, GPR4, GPR50, GPR63, GPRC5A, GPRIN1, GRHL3, GRINA, GRK5, GRM3, GRP, GSG1, GSN, GSTA3, GSTCD, GSTM5, GSTP1, GSX2, GTF2E1, GTF2IRD1, GTF3C5, GTPBP8, GUCA2A, H1-1, H1-3, H1-4, H1-5, H2AZ2, H4C7, H6PD, HACD1, HACE1, HADH, HADHB, HAS2, HAUS2, HAUS5, HAUS7, HCFC1, HCN1, HCN2, HDAC7, HDC, HDGF, HEATR6, HEPHL1, HERC3, HERPUD2, HEY1, HGF, HHIPL2, HIC2, HIP1, HIVEP1, HIVEP2, HJV, HK1, HLTF, HLX, HM13, HMG20B, HMGXB3, HMMR, HNRNPAB, HNRNPC, HNRNPH1, HNRNPK, HNRNPL, HNRNPUL1, HNRNPUL2, HOXA1, HOXA11, HOXA5, HOXA6, HOXA7, HOXB13, HOXB9, HOXC13, HOXC5, HOXD11, HOXD13, HP1BP3, HPGD, HPR, HRH1, HRH2, HRH3, HROB, HSD17B11, HSD17B12, HSD17B13, HSF1, HSPB1, HSPB6, HSPB7, HSPBP1, HTR1A, HTR2B, HTR2C, HTR3B, HTRA1, HTT, IER5, IFIH1, IFNA10, IFNA7, IFNK, IGF2BP2, IGF2BP3, IGF2R, IGFBP6, IGLON5, IGSF3, IGSF8, IGSF9, IKBKB, IL17RA, IL1B, IL1RAP, IL20RB, IL2RA, IL36A, IL36B, IL36G, IL36RN, IL38, ILDR2, IMMT, INCENP, INO80D, INPP5B, INPPL1, INSIG1, INSM2, INTS13, INTS4, INTS8, IPO13, IPO4, IQGAP1, IQGAP3, IRAK1, IRX4, ISG20L2, ISL2, ITGAM, ITPKA, ITPR3, ITPRID2, ITPRIPL1, JADE1, JADE3, JMJD1C, KALRN, KANSL2, KAT2B, KAT6A, KCNH5, KCNIP3, KCNIP4, KCNJ13, KCNK15, KCNK16, KDM3A, KDM5C, KDSR, KHDRBS3, KHSRP, KIAA0319L, KIAA1549, KIF14, KIF1B, KIF1C, KIF20B, KIF23, KIF24, KIF4B, KIF5C, KIFAP3, KLF10, KLF11, KLF12, KLF3, KLF6, KLHDC9, KLHL27, KLK15, KMT2C, KMT5A, KMT5C, KNSTRN, KNTC1, KPTN, KREMEN2, KRT15, KRT16, KRT31, KRT35, KRT75, KRT78, KRT8, KRT9, KTN1, LACTB, LALBA, LAMB1, LAMP2, LAPTM4B, LARP4B, LAT2, LATS2, LCN1, LCOR, LCP1, LCT, LDAH, LDHAL6A, LDLR, LEFTY2, LEMD2, LENEP, LEPROT, LGTN, LHFPL3, LHPP, LHX2, LIG3, LIMK1, LIN28A, LIN28B, LIN9, LIPA, LIPH, LIPJ, LIPN, LLGL1, LMBR1L, LMLN, LMNA, LMNB1, LMNB2, LMO7, LMOD2, LONRF2, LOXL3, LPAR2, LPCAT1, LPIN1, LPIN2, LPP, LRCH3, LRCH4, LRFN4, LRP10, LRR1, LRRC14B, LRRC23, LRRC28, LRRC31, LRRC32, LRRC42, LRSAM1, LTAP1, LTBP1, LTBP2, LTO1, LY6E, LYPD4, LYZL1, LYZL2, LZTS1, MAD2L2, MAFF, MAGEA10, MAGEA11, MAGEA12, MAGEA2, MAGEA4, MAGEA6, MAGEB1, MAGEB3, MAGEC2, MAJIN, MAK, MAN1A1, MAN1A2, MAN1C1, MAP1LC3B, MAP2K3, MAP2K4, MAP3K3, MAP3K6, MAP3K8, MAP4K2, MAP4K4, MAP4K5, MAPK10, MAPK1IP1L, MAPK4, MAPRE2, MARK2, MAST2, MASTL, MATCAP1, MATK, MATN3, MAZ, MBD3, MBL2, MBOAT7, MBTPS1, MCHR2, MCL1, MCM10, MCM8, MCRS1, MDC1, MDGA2, ME3, MED1, MED24, MED8, MEF2C, MEIS1, MEIS2, MELTF, MEN1, MERTK, METRN, METTL14, METTL17, MEX3D, MFAP3, MFHAS1, MGA, MGME1, MGMT, MGST3, MICALL1, MIEN1, MIER2, MIIP, MKI67, MKKS, MLF2, MLKL, MLLT11, MMAB, MMACHC, MMD2, MMP11, MMP19, MMP23B, MMP26, MMP8, MMP9, MMS19, MNT, MOGAT1, MOGAT2, MPG, MPHOSPH6, MPHOSPH8, MPP1, MRC2, MRGBP, MRM1, MROH2B, MRPL12, MRPL16, MRPL18, MRPL21, MRPL24, MRPL27, MRPL35, MRPL37, MRPL44, MRPL47, MRPL49, MRPL51, MRPL52, MRPL58, MRPL9, MRPS10, MRPS17, MRPS26, MRPS34, MRPS9, MRRF, MS4A6E, MSGN1, MSRA, MT4, MTBP, MTERF3, MTG2, MTMR4, MTMR6, MTMR9, MTRF1L, MTX1, MUL1, MUSK, MUTYH, MXD1, MYBBP1A, MYBL2, MYBPH, MYC, MYH11, MYH2, MYL2, MYL3, MYL6B, MYO1C, MYO1D, MYO5A, MYO5C, MYOC, MYSM1, MYT1L, NAA25, NAA40, NABP2, NACC1, NAIF1, NANP, NARF, NASP, NBEAL1, NCAPD2, NCAPD3, NCAPG, NCAPG2, NCAPH, NCDN, NCOA3, NCOA6, NCSTN, NDC1, NDC80, NDUFA9, NDUFAF2, NDUFAF4, NDUFB2, NECAB3, NEIL3, NEK11, NELFA, NELFE, NELL1, NES, NEU2, NEU3, NEUROD4, NEUROG2, NFAT5, NFATC2, NGB, NGDN, NIBAN1, NID1, NIFK, NKAIN3, NKIRAS2, NLGN3, NLGN4X, NMNAT1, NOB1, NOL11, NOL6, NOL7, NOM1, NOMO1, NONO, NOP14, NOP16, NOS1AP, NOTCH2, NOTCH3, NOTO, NPAS2, NPBWR2, NPHP4, NPM3, NPR1, NR1H2, NR2E1, NR6A1, NRBF2, NRM, NSMCE2, NSUN4, NSUN5, NT5C, NT5C3A, NT5C3B, NT5DC2, NT5DC3, NTAN1, NTN3, NTNG1, NTSR2, NUCLEOLIN, NUDT14, NUDT15, NUFIP2, NUP107, NUP188, NUP214, NUP37, NUP42, NUP85, NUP98, NUS1, NUSAP1, OC90, OCA2, ODF2, OGFOD1, OIP5, OLFML2B, OLIG3, OPALIN, OPN4, OPRD1, OR10A5, OR10R2, OR11A1, OR11H12, OR11L1, OR13G1, OR14A16, OR14I1, OR1C1, OR1E2, OR1F1, OR2A25, OR2A5, OR2AK2, OR2B11, OR2H2, OR2K2, OR2L3, OR2L8, OR2M2, OR2M4, OR2T3, OR2T33, OR2T35, OR2T8, OR4D1, OR4D6, OR4M2, OR51D1, OR51Q1, OR52K2, OR52N2, OR52W1, OR56A3, OR5K1, OR6F1, OR6N1, OR6V1, OR8A1, OR8B12, OR8B2, OR8B3, OR8D1, OR8D2, OR9A2, ORC1, ORC6, OSBPL1A, OSER1, OSR1, OSTN, OTP, OTUD3, OTULIN, OVOL1, P2RX7, P2RY4, PA2G4, PACC1, PAFAH1B2, PAFAH1B3, PAG1, PAK1IP1, PALB2, PANX1, PANX3, PAPPA2, PAPSS2, PARD3B, PARD6B, PARP9, PARPBP, PARVB, PAX3, PBK, PCBP1, PCBP3, PCCA, PCDH12, PCDHA11, PCDHA12, PCDHB2, PCDHB5, PCDHGA3, PCDHGA8, PCDHGB2, PCGF2, PCLAF, PCNP, PCYOX1L, PCYT1B, PDAP1, PDC, PDCD11, PDCD1LG2, PDCD2L, PDCD7, PDCL2, PDE1A, PDE1B, PDE4D, PDE7B, PDGFRB, PDP2, PDRG1, PDZD8, PEDS1, PENK, PEX14, PFKFB3, PFN3, PGAP1, PGAP6, PGBD3, PHACTR3, PHF19, PHKA1, PHLDA2, PICALM, PIDD1, PIGO, PIGT, PIH1D1, PIK3C3, PIK3CG, PIK3R2, PIM1, PIM3, PIP4K2C, PITPNM1, PITX1, PITX3, PKHD1L1, PKNOX2, PKP3, PLA2G2E, PLA2G2F, PLAU, PLBD2, PLCB3, PLCD1, PLCD3, PLCD4, PLCG2, PLCL1, PLCL2, PLD6, PLEC, PLEK, PLEKHG2, PLEKHO1, PLK4, PLOD2, PLOD3, PLPBP, PLPP3, PLS3, PLXNA3, PNLIPRP3, PNPLA5, PODN, PODXL2, POGK, POGLUT2, POLA2, POLE2, POLG2, POLQ, POLR1F, POLR3E, POLR3G, POMP, POP1, POR, POU3F2, POU3F3, PPARD, PPARGC1B, PPDPFL, PPFIA1, PPFIA4, PPM1K, PPM1M, PPP1R3A, PPP1R42, PPRC1, PPTC7, PRC1, PRDM15, PRDM6, PRDM7, PRDM9, PREP, PRICKLE3, PRKAR1A, PRKAR2A, PRKCB, PRKCE, PRKCH, PRKD1, PRKD3, PRKG1, PRKG2, PRMT2IP, PRPF18, PRPF3, PRPF38B, PRR11, PRR14, PRR19, PRRC2A, PRSS37, PRSS8, PRTG, PSKH1, PSMG1, PSMG3, PSPN, PSRC1, PTCD1, PTCHD4, PTDSS1, PTGDS, PTGFR, PTGR1, PTH2, PTHLH, PTK6, PTPN12, PTPN14, PTPRE, PTTG1, PTX3, PUM1, PUM3, PVR, PWWP2B, PXDN, PYCR3, PYGO2, PYM1, QSER1, QSOX2, RAB27A, RAB33B, RAB40A, RAB5B, RAB5IF, RABGAP1, RABGAP1L, RABIF, RABL6, RACGAP1, RAD51AP1, RAD54B, RAD9A, RADIL, RAET1L, RAF1, RALBP1, RALY, RAP1GAP2, RAPGEFL1, RASD1, RASGRP3, RASL10A, RASSF3, RASSF7, RAX, RB1CC1, RBM12B, RBM14, RBM15, RBM19, RBM24, RBM25, RBM26, RBM28, RBM4, RBMS3, RBP2, RCBTB2, RCC1, RCC2, RCCD1, RCE1, RCOR1, RCOR2, RDH16, RDH8, RDM1, RECQL4, REEP1, REEP4, REG3G, RELA, REPIN1, REST, RETREG1, RETREG2, RFWD3, RFX5, RGPD3, RGPD8, RGS16, RGS18, RGS19, RGS2, RGS4, RHOBTB1, RHOBTB2, RHOBTB3, RHPN1, RICTOR, RIMS2, RIN1, RIPK2, RLBP1, RLF, RLN1, RMI2, RNASE12, RNF10, RNF11, RNF115, RNF122, RNF133, RNF135, RNF144B, RNF167, RNF222, RNF24, RNF26, RNF32, RNF39, RNF40, RNFT2, RNGTT, RNPS1, ROCK2, ROPN1L, ROR2, RPA3, RPAP1, RPN1, RPN2, RPP21, RPP25, RPP40, RPRD1B, RPS6KA6, RPS6KC1, RRAD, RRBP1, RREB1, RRP15, RSPO2, RTBDN, RTEL1, RTF2, RTN4, RUBCN, RUMY1, RUMY2, RUMY4, RUSC1, RUSF1, RXFP3, S100A11, S100A12, S100A13, S100A14, S100A3, S100A9, SAAL1, SAC3D1, SACK1B, SACK1D, SACK1G, SACK1H, SACM1L, SAFB, SALL4, SAMD9, SAMD9L, SAMHD1, SAP130, SAP18, SARAF, SART1, SASS6, SBF2, SBNO1, SCAMP3, SCARF2, SCN3B, SCN7A, SCNM1, SCRIB, SCYL3, SDC4, SDR9C7, SEC14L1, SEC14L3, SEC24B, SEL1L, SELENOH, SELL, SEMA3D, SEMA3E, SEMA4F, SEMA5B, SENP2, SENP7, SERINC1, SERINC3, SERPINB13, SERPINB2, SERPINE1, SERPINI2, SERTAD2, SETD1A, SF3A1, SFPQ, SGCE, SGO2, SH2B2, SH2D2A, SH2D5, SH2D6, SH3BP1, SH3PXD2B, SH3TC2, SHARPIN, SHCBP1, SI, SIK1, SIK2, SIMC1, SIPA1, SIX4, SIX5, SKA1, SKA3, SKAP2, SKI, SKIL, SKP2, SLAMF1, SLAMF8, SLBP, SLC10A5, SLC11A1, SLC12A6, SLC12A8, SLC13A1, SLC15A1, SLC16A1, SLC19A1, SLC19A2, SLC1A5, SLC20A1, SLC20A2, SLC24A4, SLC25A18, SLC25A20, SLC25A25, SLC25A30, SLC26A3, SLC26A4, SLC26A5, SLC27A1, SLC27A5, SLC29A2, SLC2A9, SLC30A10, SLC30A2, SLC30A4, SLC30A8, SLC33A2, SLC35A1, SLC35C1, SLC35D1, SLC35D2, SLC35D4, SLC35F1, SLC37A3, SLC38A7, SLC39A1, SLC39A12, SLC39A14, SLC3A2, SLC4A2, SLC4A3, SLC50A1, SLC52A2, SLC5A6, SLC66A1, SLC67A2, SLC6A14, SLC7A1, SLC7A2, SLC7A3, SLC7A4, SLC7A6OS, SLC9C2, SLCO4A1, SLCO6A1, SLF2, SLITRK2, SLPI, SLX4, SLX4IP, SLX9, SMAP2, SMCR8, SMG5, SMG7, SMN1, SMNDC1, SNAI1, SNAP47, SNRK, SNRNP35, SNRNP48, SNRPN, SNX10, SNX8, SOCS7, SOX11, SOX12, SP4, SP8, SPACA1, SPAG5, SPATA17, SPATA2, SPATA46, SPC24, SPC25, SPCS3, SPDL1, SPDYC, SPEF2, SPEN, SPIN4, SPINK7, SPIRE2, SPNS1, SPON1, SPRR1A, SPRR1B, SPSB2, SPTA1, SQLE, SRBD1, SRCAP, SRF, SRGAP2, SRPRA, SRRM1, SRRM2, SRSF10, SRSF8, SSBP1, SSC4D, SSMEM1, SSR1, SSR2, ST3GAL1, ST6GAL1, ST8SIA6, STAT1, STAU1, STEAP3, STEAP4, STIL, STK11IP, STK32B, STK35, STK40, STMN1, STOM, STOML3, STPG4, STRN4, STX12, STX7, STXBP1, STXBP3, SULT1A3, SUMF2, SURF6, SUV39H2, SV2B, SWAP70, SWT1, SYCE2, SYF2, SYNCRIP, SYNGR4, SYNJ1, TAC1, TACC3, TACO1, TAF15, TAF1A, TAF1L, TAF3, TAF4, TAGLN, TAGLN2, TAOK1, TAOK3, TARBP1, TARBP2, TARS1, TAS2R3, TAS2R38, TAS2R9, TBC1D10B, TBC1D10C, TBC1D22A, TBCE, TBCEL, TBR1, TCAP, TCF19, TCF20, TCF23, TCF3, TCFL5, TCHP, TDRD7, TEAD3, TEAD4, TEDC1, TEDC2, TELO2, TEP1, TESMIN, TET1, TEX13A, TEX30, TFAM, TFAP2A, TFB2M, TFEC, TFG, TGFB1, TGIF2, TGM2, TGOLN2, TGS1, THADA, THAP8, THBS2, THOC5, THOC6, TICRR, TIMCC, TIMELESS, TIMM29, TIPIN, TLE4, TLR6, TLR9, TM4SF18, TM4SF19, TMBIM1, TMED10, TMED5, TMEFF2, TMEM109, TMEM11, TMEM119, TMEM132A, TMEM154, TMEM183A, TMEM212, TMEM63B, TMEM63C, TMEM67, TMEM69, TMEM79, TMEM81, TMEM9, TMEM94, TMEM97, TMOD3, TMPRSS11B, TMPRSS11F, TMPRSS2, TMSB10, TMTC2, TNNI2, TNR, TOMM22, TOMM34, TOMM5, TONSL, TOR1AIP2, TOR2A, TPD52L2, TPM3, TPM4, TPO, TPR, TPT1, TPX2, TRAF2, TRAPPC14, TREM1, TRHR, TRIB3, TRIM11, TRIM27, TRIM28, TRIM44, TRIM45, TRIM49, TRIM56, TRIM67, TRIM71, TRIP13, TRIP4, TRMT6, TROAP, TRPC4AP, TSC22D2, TSLIG2, TSPAN17, TSPAN31, TSPAN8, TSPYL6, TSSC4, TTC14, TTC31, TTC4, TTC7A, TTF2, TTK, TTLL12, TTPAL, TUBB6, TUFT1, TULP1, TVP23B, TWIST1, TXK, TYRO3, UBAP2L, UBE2O, UBE2Q1, UBE3A, UBE4A, UBE4B, UBFD1, UBIAD1, UBQLN4, UBR4, UBXN2A, UBXN2B, UBXN8, UCP1, UHRF1, ULBP2, ULBP3, UNC45A, UNC5D, UNC93B1, UNK, UPF3B, UPP1, URB2, USP1, USP2, USP22, USP24, USP35, USP36, USP4, USP43, USP45, USP49, USP54, UTP14A, UTP18, UTP4, UTP6, VAMP2, VAMP3, VARS1, VAT1L, VAX1, VCF1, VGLL2, VIRMA, VKORC1L1, VPS11, VPS26C, VPS36, VPS53, VPS72, VRK2, VSIG8, VSTM2A, VSX1, VTA1, VTI1B, VWF, WDFY2, WDHD1, WDR33, WDR4, WDR48, WDR62, WDR64, WDR77, WDR90, WFDC9, WNT9A, WWC1, XKR4, XKR7, XKR9, XPNPEP2, XPO6, XRCC2, XRCC3, XRCC6, YAP1, YBX1, YBX3, YEATS2, YRDC, YY1AP1, ZBTB17, ZBTB20, ZBTB45, ZBTB7B, ZC3H14, ZC3H18, ZC3H8, ZDHHC15, ZDHHC2, ZDHHC24, ZDHHC7, ZFHX4, ZFP64, ZIC2, ZNF114, ZNF133, ZNF138, ZNF202, ZNF212, ZNF296, ZNF334, ZNF341, ZNF343, ZNF365, ZNF426, ZNF436, ZNF467, ZNF473, ZNF485, ZNF488, ZNF496, ZNF497, ZNF501, ZNF511, ZNF526, ZNF532, ZNF544, ZNF556, ZNF572, ZNF579, ZNF593, ZNF598, ZNF628, ZNF629, ZNF646, ZNF668, ZNF672, ZNF687, ZNF695, ZNF696, ZNF7, ZNF707, ZNF716, ZNF768, ZNF775, ZNF777, ZNF845, ZNHIT3, ZNHIT6, ZP3, ZP4, ZPLD1, ZSCAN10, ZSCAN22, ZSWIM2, ZUP1, ZWILCH, ZYX

Column: mmc2.xlsx-Table_S2F-Table_S2F_Unified_list_of_454_SL_SDL_partner_genes_supported_by_in_vitro_and_in_vivo_bulk_and_single_cell_data
Genes (451): AARSD1, ACP2, ADAMTS12, ADAMTS14, ADAMTS4, ADAMTSL5, ADISSP, ADRM1, AEBP1, AGK, AHSG, AIMP2, ANLN, ANP32B, APCS, APOH, ARHGAP11A, ARHGAP11B, ARHGAP39, ARTN, ASXL1, ATP13A2, ATP5MF, AUP1, AVEN, AXL, BAIAP2L1, BAK1, BCL7C, BEGAIN, BLM, BRI3, BRMS1, BSG, BUB1, BUB1B, BZW2, C1QB, C1QL4, C1orf35, C3orf22, C4BPB, C8orf76, CALCB, CASP2, CATSPER1, CBX3, CCDC59, CCNF, CD1C, CD81, CD93, CDC25B, CDC45, CDCA3, CDCA7, CDCA7L, CEBPB, CENPE, CENPM, CENPU, CEP55, CFAP90, CFD, CHAC1, CHCHD2, CHCHD3, CHD7, CHRNA5, CHST12, CHTF18, CHTOP, CIP2A, CLCN2, CLIC1, CMSS1, COL1A2, COL5A2, COL9A3, COX4I2, CPNE1, CPZ, CRYBA2, CST3, CT45A3, CT45A5, CTTN, CYBA, DACT1, DAGLB, DBNL, DCST1, DDRGK1, DEK, DENND3, DEPDC1, DEPP1, DGUOK, DIABLO, DLGAP5, DLX2, DLX4, DMAC2, DMRTA2, DNMT3B, DNTTIP1, DONSON, DPF1, DTL, DVL1, DVL3, E2F7, ECE2, EGLN2, EIF2AK1, EIF3B, EIF4G1, EIPR1, ELOVL1, EME1, ENTR1, EPPIN, EPS8L1, EREG, ERF, ESPL1, EXOSC5, FAM110A, FAM161A, FAM162A, FAM53A, FANCE, FBXL19, FBXO41, FCGR3A, FLAD1, FOXK1, FOXM1, FOXP4, FOXS1, FSHR, FZD6, GAL, GALK1, GDF2, GGCX, GGH, GINS1, GLI3, GLMN, GMEB2, GNAS, GPATCH4, GPR137, GPR141, GPR161, GPR37, GPR39, GRINA, GTF2E1, GTF2IRD1, H1-1, H1-3, H1-4, HAT1, HBQ1, HIP1, HLTF, HLX, HM13, HMMR, HNRNPAB, HNRNPH1, HOXA11, HOXC5, HRH1, HRH3, HSF1, HSPB1, HTATIP2, IGF2BP3, IGSF9, IL20RB, ILDR1, ILF2, IMMT, INPPL1, INTS13, INTS8, IQGAP3, IRAK1, ITGAM, KCNK15, KIF20A, KIF23, KIF4B, KLHDC9, KPTN, KRT75, LEMD2, LHB, LIMK1, LIN9, LIPH, LMNA, LMNB1, LMNB2, LOXL3, LPCAT1, LRCH4, LRFN4, LRWD1, LTBP2, MAD1L1, MAJIN, MAP3K10, MAST2, MATN3, MAZ, MBOAT7, MCM10, MED25, MED8, MEN1, MFSD2B, MGAT4B, MGMT, MGST3, MIX23, MMP11, MMP23B, MMP8, MRC2, MRGBP, MRPL14, MRPL18, MRPL24, MRPL37, MRPS10, MRPS22, MRPS26, MRPS5, MS4A6E, MSTO1, MTBP, MTERF3, MTG2, MYBL2, MYC, NAA40, NABP2, NANP, NCAPG, NCAPG2, NCAPH, NCOA6, NDC80, NDUFB4, NECAB3, NEIL3, NOL7, NOPCHAP1, NPBWR2, NPHS2, NPR2, NR1H2, NR1I3, NRBP2, NRM, NRSN2, NT5C3A, NTAN1, NUCLEOLIN, NUDT16, NUP107, NUP37, OC90, OIP5, OLFML2B, OR14A16, OR52N2, OR5C1, OTP, PAFAH1B3, PAK1IP1, PANX1, PARVB, PCBP1, PCLAF, PCYOX1L, PDRG1, PEDS1, PGAP6, PGLYRP3, PHACTR3, PHF19, PHLDA2, PIH1D1, PLEC, PLOD3, PLXNA3, POLA2, POLQ, POP1, POR, PPDPF, PPFIA4, PRDM6, PREB, PRKCSH, PROP1, PSMG1, PSMG3, PTCD1, PTDSS1, PTK6, PTTG1, PYGO2, QSOX2, RACGAP1, RADIL, RALY, RBBP8NL, RBM28, RCOR2, RELA, RGS16, RGS19, RIOX2, RMI2, RNF10, RNPEP, ROPN1L, RPN1, RPN2, RPP25, RPP40, RUSC1, RXFP3, S100A11, S100A13, S100A14, SAAL1, SACK1H, SAFB, SALL4, SART1, SASS6, SCAMP3, SCRIB, SDC4, SELL, SHARPIN, SIMC1, SKA1, SKA3, SLAMF8, SLC11A1, SLC17A9, SLC33A2, SLC35D2, SLC39A1, SLC39A12, SLC4A2, SLC4A3, SLC52A2, SLC5A6, SLC9C2, SLCO4A1, SLITRK2, SMG5, SNAI1, SNAP47, SNX8, SP8, SPATA2, SPC25, SPNS1, SRGAP2, SRRT, SSBP1, SSTR4, ST6GALNAC4, STAU1, STK31, STX1A, SULT1A3, SWAP70, SYNJ1, TAAR5, TAF1A, TAGLN2, TBCD, TBCE, TBL2, TBR1, TBX2, TCF19, TEAD4, TESMIN, THAP3, TIMCC, TIMELESS, TIPIN, TMEM132A, TMEM63B, TMEM67, TMEM69, TMSB10, TNK2, TOMM34, TOMM5, TONSL, TPD52L2, TPRKB, TPX2, TRAF2, TRIB3, TRIM11, TRIP13, TRMT6, TRPC4AP, TSC22D2, TTC4, TTK, TUB, TUFT1, UBQLN4, UHRF1, ULBP2, UNC93B1, UPP1, VKORC1, VPS72, WDR53, WDR62, XPO6, XRCC3, YBX1, YEATS2, ZNF133, ZNF341, ZNF365, ZNF444, ZNF512B, ZNF629, ZNF695, ZNF704, ZNF707, ZNF716, ZYX

Column: mmc4.xlsx-Table_S4A-Table_S4A; mmc4.xlsx-Table_S4B-Table_S4B
Caption: reduced cell viability in the infected condition compared to the noninfected state (Figure 3E; **Table S4**)  Table S4. Targeted siRNA screen results for selected 26 targets and annotation of 26 candidate targets with reference to SARS-CoV-2 or any other virus in the literature, related to STAR Methods and Figure 3
Genes (26): ANP32B, AUP1, BRMS1, BUB1B, CDC25B, EIF4G1, FLAD1, LMNA, MED8, MRPS10, MYBL2, NCAPG, NR1H2, NTAN1, PAFAH1B3, PAK1IP1, PPDPF, PSMG3, PTCD1, SKA3, TIMCC, TMEM69, TOMM34, TTK, VKORC1, XRCC3

Column: mmc3.xlsx-Table_S3A-Table_S3A
Caption: We thus focused our further analysis on these 140 candidate targets as listed in **Table S3**  Table S3. List of 140 candidate targets and three subsets comprising known drug targets, hub SL/SDL partner genes when each one of them are paired up with multiple DE genes and genes with enriched Reactome pathways, related to STAR Methods and Figures 1 and 2Pathway enrichment analysis (FDR <0.1) for SL/SDL partner genes, DE genes and combination pathway enrichment analysis for DE gene-SL/SDL partner gene pairs for 140 candidates. List of 135 candidates overlapping with genome-wide siRNA screen
Genes (140): AARSD1, ADRM1, ANLN, ANP32B, ARHGAP11B, ARHGAP39, ATP5MF, AUP1, BLM, BRI3, BRMS1, BUB1B, BZW2, C1orf35, C8orf76, CBX3, CCDC59, CDC25B, CEBPB, CHAC1, CHD7, COL5A2, COL9A3, CPZ, CST3, CTTN, DACT1, DBNL, DEK, DENND3, DIABLO, DLGAP5, DVL3, ECE2, EGLN2, EIF4G1, ENTR1, ESPL1, EXOSC5, FAM53A, FANCE, FLAD1, FOXK1, FOXM1, GINS1, GLMN, GPATCH4, GRINA, GTF2E1, HBQ1, HLTF, HNRNPH1, HSF1, HSPB1, IGF2BP3, ILDR1, IMMT, INTS8, KIF23, LIN9, LMNA, MAJIN, MED25, MED8, MRPL18, MRPL24, MRPL37, MRPS10, MRPS22, MRPS5, MS4A6E, MTBP, MYBL2, NCAPG, NCAPG2, NDUFB4, NOL7, NR1H2, NTAN1, OIP5, OR14A16, OTP, PAFAH1B3, PAK1IP1, PARVB, PCBP1, PLEC, POLQ, PPDPF, PSMG1, PSMG3, PTCD1, PTDSS1, PTTG1, PYGO2, RACGAP1, RADIL, RPP25, RPP40, RUSC1, S100A11, SAFB, SART1, SASS6, SCAMP3, SKA3, SLC39A12, SLC4A2, SLC4A3, SLC5A6, SMG5, SRGAP2, SSBP1, SSTR4, STK31, TAAR5, TBCD, TESMIN, TIMCC, TIPIN, TMEM67, TMEM69, TOMM34, TPD52L2, TRMT6, TSC22D2, TTC4, TTK, TUFT1, ULBP2, VKORC1, VPS72, WDR62, XRCC3, ZNF133, ZNF512B, ZNF704, ZNF707, ZNF716, ZYX

Column: mmc3.xlsx-Table_S3C-Table_S3C
Genes (88): ADRM1, ANLN, ARHGAP39, ATP5MF, AUP1, BRI3, BRMS1, BZW2, C8orf76, CBX3, CDC25B, CHAC1, COL5A2, CST3, CTTN, DBNL, DEK, DVL3, ECE2, EIF4G1, ESPL1, FANCE, FLAD1, GLMN, GPATCH4, GRINA, HSF1, HSPB1, IGF2BP3, IMMT, INTS8, KIF23, LIN9, LMNA, MED8, MRPL24, MRPL37, MRPS10, MRPS22, MRPS5, MYBL2, NCAPG2, NDUFB4, NOL7, NTAN1, OIP5, OR14A16, OTP, PAK1IP1, PARVB, PCBP1, POLQ, PPDPF, PSMG3, PTCD1, PTDSS1, PTTG1, PYGO2, RACGAP1, RADIL, RPP25, RPP40, RUSC1, S100A11, SASS6, SCAMP3, SLC39A12, SLC4A2, SLC5A6, SMG5, SRGAP2, SSBP1, SSTR4, STK31, TAAR5, TIMCC, TIPIN, TMEM67, TMEM69, TOMM34, TPD52L2, TRMT6, TSC22D2, ULBP2, XRCC3, ZNF512B, ZNF707, ZNF716

Column: mmc3.xlsx-Table_S3D-Table_S3D
Genes (14): ARHGAP11B, BLM, BUB1B, COL9A3, DIABLO, EXOSC5, FOXM1, GINS1, HNRNPH1, MED25, MRPL18, NCAPG, PLEC, SART1

Column: mmc3.xlsx-Table_S3H-Table_S3H
Genes (135): AARSD1, ADRM1, ANLN, ANP32B, ARHGAP11B, AUP1, BLM, BRI3, BRMS1, BUB1B, BZW2, C1orf35, C8orf76, CBX3, CCDC59, CDC25B, CEBPB, CHAC1, CHD7, COL5A2, COL9A3, CPZ, CST3, CTTN, DACT1, DBNL, DEK, DENND3, DIABLO, DLGAP5, DVL3, ECE2, EGLN2, EIF4G1, ENTR1, ESPL1, EXOSC5, FAM53A, FANCE, FLAD1, FOXK1, FOXM1, GINS1, GLMN, GPATCH4, GRINA, GTF2E1, HBQ1, HLTF, HNRNPH1, HSF1, HSPB1, IGF2BP3, ILDR1, IMMT, INTS8, KIF23, LIN9, LMNA, MAJIN, MED25, MED8, MRPL18, MRPL24, MRPL37, MRPS10, MRPS22, MRPS5, MS4A6E, MTBP, MYBL2, NCAPG, NCAPG2, NDUFB4, NR1H2, NTAN1, OIP5, OR14A16, OTP, PAFAH1B3, PAK1IP1, PARVB, PCBP1, PLEC, POLQ, PPDPF, PSMG1, PSMG3, PTCD1, PTDSS1, PTTG1, PYGO2, RACGAP1, RADIL, RPP25, RPP40, RUSC1, S100A11, SAFB, SART1, SASS6, SCAMP3, SKA3, SLC39A12, SLC4A2, SLC4A3, SLC5A6, SMG5, SRGAP2, SSTR4, STK31, TAAR5, TBCD, TESMIN, TIMCC, TIPIN, TMEM67, TMEM69, TOMM34, TPD52L2, TRMT6, TSC22D2, TTC4, TTK, TUFT1, ULBP2, VKORC1, VPS72, WDR62, XRCC3, ZNF133, ZNF512B, ZNF704, ZNF707, ZYX
